Paper: PMC4818803 (part 2 of 2)
Gene lists read by software from the paper's tables and supplementary files (Rummagene). Names were converted to human gene symbols, whatever the organism studied; row order is not kept.

Column: 7276161.f1.xlsx-Up_regulated_genes-JFK
Genes (1916): IGFBP7 ZNF79 SDAD1 UHRF2 TFPI ELL3 FUNDC1 GOPC TTC38 CDC6 IDH3B KCTD17 RSL24D1 UBXN6 PCCA CASTOR2 ELL YWHAB PUM1 HIPK1 BCKDHB DTNBP1 UBXN1 MAPRE2 LRRC40 GNA11 NDRG4 MXD4 BLOC1S2 CALCR NOD1 CBR3 BCL2L12 RFC5 RPF1 POLRMT ZNF385B UBR2 NEK4 DHX32 SLC5A6 CIB2 WDCP HAPLN3 USP54 FAM47E LRRC41 PRRG4 DTWD1 CFAP20 FOXRED2 ZNF74 POU4F1 RFT1 FAM114A1 RPS27 ALDH7A1 GDE1 ZBTB1 CDKN2D NFKB2 UBA52 SRGN PLEKHM2 ARL14EP BTF3L4 FGD1 C14orf93 HSP90AA1 SNRPG AGO1 CTTNBP2NL NOL7 TCAIM ZRANB2 TTC3 TOMM7 AHCYL2 C12orf76 CGB7 MUL1 RBMX PCNX4 EPS8 CPEB2 PPM1A HNRNPA1L2 C7orf57 ARMC1 SUMO1 RTF2 POU3F1 GLDN UBN1 RANGAP1 HFE ERV3-1 FIP1L1 SFRP5 CKAP5 ZNF562 EIF3F HARS2 H2BC21 KCTD5 MLKL NAA35 SLC25A24 FLRT2 MYCBP2 PARS2 GCLC TCF3 CDKN3 SC5D PXK HEATR3 SRRM5 KLHL20 ERG GATC CWC25 EGLN3 SH3GLB2 PBK THOC7 ERLN BSG ARHGAP11A BCL10 TCIM MEX3A CDK9 PPA2 ITPRIP SNX30 ANKRD36 CCNB2 SLC22A17 INPP5F NEK10 D2HGDH SLC1A4 ANXA6 SDF2L1 GNPNAT1 BEND7 PAIP2B RECQL RANBP9 STAT3 FSTL1 SS18L2 HACD3 FILIP1L DLGAP5 NSFL1C UBE2M SPATA13 XRCC2 ANAPC15 SYCP2L STK24 HACD2 PRAF2 MPZL3 MRPS21 RABL2B ZNF841 CHCHD10 CASP3 SRSF3 LRPPRC UBXN2B BAMBI INTS12 MAST2 TNFRSF10A PNISR RBM17 CRBN CDK14 ZNF440 SPATA12 JAKMIP1 SYNDIG1 SCYL3 MELK SLC31A1 DMAC2L NT5C3A COPS4 TAF12 VEGFC CCNT2 ALKBH8 MMGT1 ZNF599 H1-10 NAIF1 UTP20 GCSH HERC3 NDUFS3 ADRA2B NT5C2 ABCA3 WWP2 ZNF852 NAA38 PPP4C CBFB HIF1A GNL2 ATG5 GPN1 NOTUM ANKRA2 GRK5 AGGF1 CREM ZNF583 TNFSF15 IL18 SP3 TFB1M TMEM14A DMAC2 LYST PROSER1 ANAPC5 DNTTIP2 TTC23L EXOC4 ZNF569 BFSP1 H4C9 RAPH1 ATAD2 EEF1E1 IVNS1ABP BTN3A3 WDR7 ATP6V1C1 UXT HNRNPA0 RPN2 NRF1 BLVRA RNF181 GLIPR1L2 GBP1 GART CHL1 FBXL5 FARS2 KCNH2 TGIF1 MLPH PIF1 FHIP2A HAS2 TXN2 COX7C RNASEH2C SNF8 TDP1 GON7 PCBP3 ABHD5 COMMD9 HDAC1 CIAO2A TPST2 UBE2V2 ERMAP PLPP4 CALD1 APBB2 ATF6 KLHL21 DERL2 LSM2 PDCD4 LRRC75B CLGN BSPRY EIF3H C2CD5 NOL8 RGS20 MTERF1 NAP1L4 ISY1 ZNF143 CKAP2 TMEM158 PIGH KLF9 GNB1 TLR5 ZBTB43 GUCY1A1 TARS3 BACH2 SENP1 CD8A ZCCHC7 NCKAP1 CPSF2 TAMM41 PHF13 ZNF281 KMO BAG5 SLC25A4 TEAD1 SGSH ATP5F1B FANCB FCSK TMCO1 MTMR6 ZNF25 GNAQ GSPT2 LCMT2 MASTL YTHDF2 SAP18 OGFOD1 ARFGEF1 DTNB TPMT DHX16 MIS12 KLHDC1 PCDHA11 COQ2 AHCYL1 RIBC2 VASP WDR75 PPRC1 NUDT15 AGBL3 SVIP FAR1 TMEM117 ACKR3 SYBU AJM1 ABI3BP GJA1 PLK1 NDUFB2 MAK16 NFYC EGLN1 POLR2K PER1 SLC35D2 TMEM156 CYSTM1 NKRF MBD4 DDIT4L MCM10 SLC2A11 MAGOH CTNNA1 RIN2 PLXNB2 CTSL USP10 SLC25A30 ZC3H13 PDS5A ZNF485 DENND4B BCO1 P4HA3 HTR6 CAND1 OSR2 RNF141 RITA1 LIMK1 CASD1 THOP1 TMEM87A SPA17 TIMM23 ABCC3 AGPAT5 PDCD5 DNAAF2 GALK2 SPOUT1 KDM2A AP5S1 HOMER3 MTA3 QSOX1 COTL1 ADHFE1 RIN1 MIS18A PPP1CA MGAT5B TTC1 IDE BCAS3 NUS1 EFEMP2 INTS10 UTRN KIF24 NET1 STRIP1 ZHX3 KDM6B SND1 NUP153 EFCAB13 DAG1 PTHLH RNF44 SOX4 RWDD2A TMEM11 LTAP1 DLX3 TSLIG1 DNAJC8 DYNC2I2 CLDN16 VMA21 SOAT1 ODAD3 FKBP7 AIFM2 ARNT TNPO2 HELB CENPI MICOS13 MRNIP CCDC198 NME2 ZNF285 C1D SNX8 ZNF174 APOL2 CENPB TP63 NCAPH2 ATP6V1D UCHL5 H2BC13 PLS3 CHST11 DACT2 MAP3K7 DEUP1 GNAL GABRE ONECUT2 EIF3L UBE2T ZNF511 CITED1 CDIP1 SPC24 SECTM1 EHMT1 ZNF346 NHS CABCOCO1 ARSL BRCA1 EDN1 ATF1 H2AC18 AGPS METTL25 WDR46 ZFP64 TOMM40L ATP5MC2 BAG3 GSTO1 ANKRD10 TSR2 ALG2 DUT NFE2L3 CYC1 TIAM1 RPL35A SERPINB6 EIF4EBP2 TOP3B RAB11FIP4 MBOAT2 C6orf89 UGCG PAK1IP1 DOK6 GPN2 GRSF1 ZNF114 ZNHIT6 SMARCA2 DMAC1 SYT14 KIF18A PYGL TMED10 NOP9 CLDN1 RABGGTB ADPRM NEK3 SH3BGRL SSU72 LANCL1 HSCB AR LSM4 UACA PATZ1 TFE3 NDC80 COBL UBB MAPKAPK3 DPY19L4 AFAP1 FAM185A PRRC2A LAGE3 HLA-A ADAMTS12 SECISBP2L CLCN5 CHAMP1 RGL2 BEND3 MSRA SCD DCUN1D3 CISD3 GADD45GIP1 MRPL52 ACVR1C HIRIP3 DDI2 NGRN STT3B PSAP ERRFI1 H1-4 NFYB LRRC8D DCK TMC4 SLC71A2 SAMD9 NUDT13 DUSP4 TSEN2 C11orf68 GNE TTPAL SLU7 SUPT5H PADI2 PTH1R PRODH AMACR PPM1M DDAH1 KIRREL1 ZNF419 ALKBH2 ISG15 CLIC4 NVL ATP10D RASL10B PNPLA8 FRRS1 TMEM132E CMTM8 HNRNPH2 MRPS18B UBE2QL1 SLCO2B1 TAF9B ERC2 NFKB1 CXCL8 CENPF SRP14 STAT1 TTC4 DNM1L RIOK2 ALDH2 SLC6A6 CPSF7 HILPDA MRPL51 SLC35D4 PBLD ATP6V0A1 CCNJL TMEM53 CEP83 H2AC19 TIGD7 MTPAP MANEA HGD EXOSC2 KYNU POLE2 PIP4P2 NFKBIZ GNAI3 NIPAL3 KIRREL3 PCDHA5 PDE7B ABCC2 TMEM92 MDM2 CLASP2 NBR1 TXNL4B PEX12 SLC17A5 COX20 TRNAU1AP ZBTB24 UTP3 PIGK RARG SLC41A2 TP53I3 TGOLN2 NPHP3 ZNF619 RNASE11 NELFB CDKAL1 SLC16A10 EIF1B WBP11 COX8A RP2 RALGAPB CETN3 FZD3 AGTRAP HSD17B6 CABYR MTHFD2L TC2N RND1 TMEM214 NFE2L2 RBMS1 PHKA1 TOR1AIP2 VPS18 KLHL28 PABIR3 STEAP1 CIAO1 ZBTB18 PIK3R1 ABL2 ARK2C GATAD2A NIPSNAP1 MSANTD2 COL8A1 TET2 TMEM222 CENPK EIF2B3 CEP290 APEX1 CLASP1 CRHR2 ATP7B ZNF410 EMD GYS1 FXYD6 LONP1 RICTOR RASGRF1 RERE C6orf62 POGLUT3 RNASEK ZKSCAN5 SHC1 R3HDM1 IFNGR1 KLHL8 NAGA PHACTR3 DCLK1 DDX46 LZIC BEST3 GALT TERT RPS6 RNF11 PTCD3 NUDT12 APEH CAPNS1 STX17 G6PD TMEM69 NKAP BTBD2 ERLEC1 BMS1 SPTBN1 PPME1 DNAJB4 GPRC5A RIPPLY2 PUS7L SMAD1 PDE3A RAB8A BTBD6 ANKRD39 DNAJB1 CXCL3 NFATC2IP MCTP1 RNF175 SGK3 TIPARP ZNF664 VPS26B MED17 INPP5B ASXL1 MTCP1 NAPA CWC22 PCDHA3 KCNQ3 ARFRP1 CMTR1 MRPL2 INPP5J SPARC MRPL50 FBXO45 KIF18B PALM2AKAP2 LRRC27 MYEOV CDKL5 KYAT3 TMEM234 TOMM70 RAP1GDS1 PCDHB5 MED29 ZBTB5 DNAJC10 UBE2D4 TMEM184C H2AC14 BMI1 THAP12 CASK KCNA2 CRKL PCDHA2 TRAIP DCBLD1 TRIM24 GNS TMUB1 CCL2 STK32B MBIP ANG CCDC125 TIGD4 RNF138 ZNF613 IFIH1 VAMP8 PDXK LSM10 PHLPP2 APPL1 EAF1 RAB20 CFAP95 RREB1 SHISA2 TATDN3 ENOSF1 ARHGAP26 ZNF510 NOX4 YLPM1 ZNF431 HBS1L ATF3 PPT2 TBC1D13 EXOC6 BRWD3 FAM32A ERLIN2 C2orf42 RASL10A MBNL2 SIRT7 PCMT1 WBP1L COPZ1 RRP15 TTC9B CBLN2 EIF3E BMPR1B TOMM40 LARP7 FOXF1 ACP2 SWI5 ALKBH5 F3 SUPT6H ZNF354A PRELID3B BICC1 NIPSNAP2 RPTOR ALG9 CAV2 TMEM70 AHSA1 RHOJ KIAA0586 CACNA2D3 PKD1 SOX14 ETAA1 INSR ATP13A2 NUDC MAEA WNT11 OLA1 APOOL H4C11 EPHB1 GPX4 RMI2 CSGALNACT1 PSMC1 HOXB2 FIRRM ETHE1 PABIR1 RPS3 RIC3 SNRPE SLC37A3 SNRPD1 SURF2 HLTF MORC3 NAT1 CD83 CHTF18 H2AC25 MED24 ZSCAN12 SF3B5 PLEKHH2 METTL14 KRCC1 RNF14 GSKIP CAST ANKRD34A NCALD SLC25A16 LSS MLLT1 RWDD2B USP49 HAUS2 BCAR3 SETD1B ERI1 PCDHGB1 MYG1 HOXA11 COLEC12 PEX7 KPNA5 NRXN1 HYPK INPP4B EXOC1 COL13A1 RBPMS2 EFNA2 CSRNP1 ARL2BP CRLF3 ZNF546 PTPRM FAM216A YPEL1 WDR54 TROAP ZNF724 ZNF714 CCNY MECR INTS13 OASL RIMS2 VTI1A RGS2 DAZAP1 MTCL1 RIC8B AHCY RNF2 GATB LSM5 RFC1 EEF1G TMEM39A AFMID PIGN ZWINT RASEF CCZ1 FTO DYNLT2 TOMM6 UTP4 DHX33 UTP6 KBTBD6 SMS DRD2 PDE10A THOC5 GCHFR STK33 USP12 SLC5A3 JUNB C1orf122 COL5A2 TMLHE LYPLA1 ZNF789 VTI1B EIPR1 PLAC8 TADA1 NDUFAF6 SLC49A3 LYRM2 HAUS1 THAP5 DCLRE1C SMC1A APOC1 DR1 TIMM8A PIK3R4 SLC6A1 OCIAD1 KLHL24 SEL1L DDX5 ARHGAP6 NDUFS2 ZNF26 PGM5 RPRD1B SYTL2 RBM18 TM2D1 POLR2F ARHGAP11B TICAM1 TMEM185A AGO3 TMSB4X SEH1L UNC50 NPC2 LBH STIP1 POT1 FAM204A BTBD8 KBTBD2 RNF217 GPX8 MBTPS2 H4C3 MRM3 SLC7A11 TMEM130 CLCC1 PRRC2C CCDC171 PTPRB ATF5 ANKDD1A TMEM245 RNASEH2A GNG4 NEU1 PCED1B TCAF1 SH3KBP1 MACF1 DECR2 AVPR1B TMC7 NKX6-2 NRM ZNF589 ZDHHC16 GPR12 CIZ1 ZNF326 LMTK2 CYFIP2 TBC1D2 KCTD19 TSNAX LRIG2 MED6 THSD7B ZNF747 SPECC1L CLK1 CASP4 PPCDC SRGAP3 POLR1H TM4SF18 SPTLC2 ATOH7 BSDC1 PRRC1 STAU2 SCAF4 ASB5 HDHD2 OGFRL1 MIX23 RABL2A PRKCH NUBP2 RPL10A STIL CPSF4 BICD2 IQUB UFC1 HOXD1 CARM1 TUT4 NAXD GRK1 TBC1D19 TRIM32 ACOT12 SCD5 DDA1 GPR176 MOB3C FGF8 ATP1B3 GALNT5 ZNF607 USP8 POLR2D JMJD7-PLA2G4B EZH2 CDAN1 HIBADH LACTB2 ANXA2R PFKL TDG SH3BP4 ZBTB38 ICMT LARP6 CHCHD2 UBE3B COPG2 MCHR2 NIP7 RYK PRSS23 TPK1 DNAJC16 SLC25A28 OPRD1 CFAP70 CYP20A1 PSKH1 ZMAT3 LAMTOR2 INSIG1 SLX9 RSPH9 ATG9A GMPR2 KCTD8 SLC6A17 RDM1 COL7A1 ZNF177 PRR5 CDV3 ALDH1B1 ZZEF1 FRMD6 FOXP1 FAM13A GCA SMAD4 PSMB4 RXYLT1 IGSF9B ZNF740 POLR3A PITRM1 SNRNP25 ZNF585A MBTPS1 FRG1 ZSCAN18 PPIP5K2 NAA25 RPL23 SHC3 PI4K2A C12orf57 CPAP TCEAL3 C1orf52 MFN1 CHMP5 RET SLC27A2 GAREM1 TP53 MYL6B QSOX2 GPR37 TMEM183A DZANK1 SH2D3A SMIM7 TMEM14B FEM1A PCIF1 GPANK1 ZC3H11A LRRIQ1 GOLM2 ZNF33A WDR33 CEP97 YWHAG ASH2L KCTD1 ARK2N LRP6 MBD2 PLOD1 AXDND1 PDK1 CCDC77 NMRK1 MINPP1 TMEM254 FAM193B ZDHHC5 INIP SLC7A6 CCNB1 HOXD12 FBLIM1 RAB10 RYR2 PYROXD1 PNN ZNF280A MCM5 DYNLL2 SGO1 PHKA2 TTC28 ADGRA1 PON3 MED11 FGF5 RPIA STAU1 SURF6 RABIF TRAPPC6B RIMOC1 RAPGEF1 CENPH HP1BP3 TINF2 SF3B4 HMX1 LARP1B METTL3 GCNT2 EPS15 UCHL3 NPAT NKX6-1 FBXW2 ZXDA SFXN1 AMMECR1 HDAC4 EXO5 FIZ1 RIOK3 EDIL3 LUZP1 DNAAF5 RRM2 HK1 DNAH11 KRT19 HAGH VKORC1L1 FBXO30 CPLX1 ACTN1 NLGN4X VANGL1 AP2A2 USP2 E2F2 RBM22 SNAPC4 PNMA1 PIGX BEAN1 RCAN2 GALNT1 WDR44 MTO1 ATP5PF GINS2 OXR1 TUBG1 LRRC3 CLEC11A ZNF572 DNAJB13 CCDC32 GNL3 RNF20 MCC HFM1 KBTBD11 CBX5 NUSAP1 TRIM34 PGLS ASIC2 RSBN1 RPS29 MSH3 SUV39H2 RPUSD4 FAM156B ACSM3 PAWR ACSL1 LRFN3 CPNE1 FFAR4 USP38 COX7A2 UBR1 MFAP3 IFT74 NEIL3 ATP5MC1 DHFR2 KIT ZNF16 KLHL2 GADD45A RNF146 CBL SCP2 RAB2B AKAP8L H3C6 SKA1 RPL7A CDNF SLC61A1 EID2 TFIP11 LTBP4 DESI1 ZNF624 PLOD3 MRFAP1 PBX3 CYP2U1 WARS1 METAP2 GPHRA ZNF696 ATRX PJA2 DVL2 POC1B ATG4B FAABTP ANAPC10 PELI2 FXR1 ABHD16A ERBB2 SH2B1 MMAA EID2B MAD1L1 SHC4 KDR CNOT6L KIAA2013 VPS4A COX7B NEK9 TMEM230 PLSCR4 GRHPR EFCAB11 CIT KANK1 N4BP1 GPR63 WASF1 TRAPPC4 SIRAL2 ANKRD31 HSD17B7 TM4SF20 WDR36 WNT4 CLMP SYT12 TEF CTU2 EID1 H2BC3 PSMG4 ZNF493 DGKG CASP10 DBT CUEDC2 LRTOMT NBEA SKA2 TIMM21 BEND5 RNF139 C12orf42 UBL7 CYB5B HES1 CDC42BPA WTIP LAS1L CZIB UIMC1 LYRM7 SORCS3 NRG4 PIK3CA ATP2B4 RPLP0 ZNF273 ELK4 IWS1 MAGOHB APIP ZNF175 POLR3H ARID4B ZNF443 RAB18 STYK1 RNF123 C1QBP AARSD1 PPIE STRIP2 PHACTR2 NCK2 GSC2 PXN NEK2 ZNF791 ETV7 ALDOA PPP1R8 ATG14 GRIN3A DUSP19 PAFAH1B2 MCM7 ATF7 ZNF233 ALX1 MCCC2 DCDC1 TBXAS1 CEP85 SNRPD3 PSTK ZNF688 OSGEPL1 MPLKIP TEDC2 SPATA2L COASY APPL2 GABPB1 PSEN1 ZBTB20 CLIP1 GAL3ST1 IRF2BP2 GRIK4 ARMC6 HOOK3 NAA16 TXLNG TUBGCP4 ORC5 INTS6L SETD3 ARIH1 ABHD14A CFLAR ZNF525 CARD6 TAF7 TMEM106C R3HCC1 SACM1L SLC36A4 UBE4A ZNF862 SRRD H3C2 ABITRAM IQGAP2 MRPS24 SP100 ODF2 RPL19 MCCC1 H2AZ1 BTD GLB1L3 MRPL42 LAMTOR5 KDM4D BDH1 FMO4 VPS37B DYNC2I1 CHRNA5 ST6GALNAC2 DHX8 CYB5R1 DTYMK ADARB1 CHRNB2 SLC25A42 RIMBP2 ADAM19 VKORC1 MMUT TIMM44 FOXL1 CABLES2 CXCR4 PSPC1 LY75 BBIP1 HIVEP2 WDR76 PRP4K TMEM201 CHAF1B KRABD3 P2RY6 ADAT2 IQSEC1 POLM DFFA DSCAM FLCN ADGRF4 DRG2 SLC35F2 WDR3 SPATA4 ADCY4 ATF7IP ACADM VPS36 TRAM1 EMP3 AUNIP TNFSF12-TNFSF13 C2CD2 CCT6A UQCC6 PACSIN2 GLRA3 PDE7A TRMO BCL2A1 ABCC9 G3BP2 ZNG1E CCDC107 RDX MRE11 MINDY3 TCF19 SMU1 UNC5C MAP2K4 PCK2 TFPT GUF1 PPIA UBAC1 MRPL54 KCNA3 SLC25A46 QDPR DTWD2 MEGF6 CCDC15 SPSB4 IL6ST FRK DMRTA1 WEE1 MMP9 FMNL2 SLC40A1 RARB PFDN1 CCDC7 WRN MALSU1 ZC3HC1 RBM34 UPP1 ATP7A IPO8 TP53BP1 USB1 ATF4 NEDD9 NADSYN1 WDR73 LPAR1 PGBD2 TMEM8B GPATCH11 SIRT4 NDUFAF4 CSPP1 IMPA1 DPM3 MRPL22 ADGRL3 ARID3B SNRPC ABT1 TUBB6 LYSMD1 TOP2A MPG NUP205 DUSP1 BORCS8 FAM163A RSPH4A ZNFX1 GFM1 AIF1L NHSL2 MTHFD1L NAMPT YOD1 SEC24A RPL22L1 DTL WSB2 LTBP3 MTF2 EPB41L2 RUSF1 C2CD4B ENPP5 MEGF9 PAPLN ACTR6 TTC23 ABCB10 GADL1 AP1B1 IQGAP1 SPIRE1 CCN5 IRAK2 VASH2 WNT7A DBNDD2 HAT1 FGD4 RUMY1 ST3GAL3 RPRD1A FHL2 LARS2 PIBF1 PRDX3 GLIPR1L1 GLIS3 TST SFMBT1 USF3 MGA PSMA7 YTHDC1 CTBP1 ZNF420 NOP2 B3GNT4 ATP5ME SCUBE1 AGRN NDUFB8 IL17RA COQ7 KCNJ5 DYNC2H1 KRR1 TUBGCP3 IGF2BP2 TMCC1 SEC13 THRAP3 USP44 BUB1 ANKRD13A IFT46 PCM1 MYSM1 UTS2B GOLGA8A ACAP2 CCDC28B DENND5B SDHB POLB COX16 NEMP1 ZNF408 LPP COL14A1 SLFN13 HDAC8 PLAGL1 SLC10A4 IER5 PELI3 XIAP A1CF GRIPAP1 IL31RA WDR43 ANXA5 WDR74 FA2H MBD5 DPP4 CCDC117 IKBKE EIF2S3 CMBL HHLA2 AMFR SMYD3 SLC8B1 CDH24 DIXDC1 HMGB3 MSTO1 CAAP1 KIAA1191 CTCF LIX1L COQ4 TBC1D14 TUBGCP5 RBM25 DDX11 EIF4G3 NDFIP2 VPS13B RPL11 USP32 NOTCH2 RBM26 KNL1 ZCCHC12 SMAP1 HMGB1 SARNP NDST1 REEP1 CSTF1 H2BC14 RGS3 CES2 ZXDB HRAS TPT1 VAV3 FLRT3 TBL3 PTX3 RPP14 PAPPA SLC35E2B OLFML2B CALR3 CNNM2 PDCD11 RXRB HDAC3 TMEFF2 CTNNBIP1 MAP3K2 MLNR RTN2 HIVEP3 ZNF681 FMO5 MAP7D1 GRPEL2 MDN1 GM2A C12orf43 ZRANB3 JHY FUBP1 IFIT1 ZBBX STX12 CDC45 HSPA6 EPB41L1 R3HDM4 TTC39C ARHGAP5 ABHD2 NOL10 NDUFAF3 ARIH2 TARBP1 RBMS3 AGFG2 EXOSC10 PNPT1 PPP4R2 DDX41 ADSL CALM2 TPX2 UBE2J1 B3GLCT PSMD4 CDCA8 PILRB EXOC5 CDK20 EMC3 MRTFA SLC26A6 ALKBH7 TDRD5 TGDS SDHC IKZF1 DXO KANSL3 SMTNL2 FBXO16 DLST MICAL3 CIDEB KIF2C MMP24 GEMIN5 CSTPP1 RAD18 KCNJ10 BMERB1 EMC4 DAD1 UQCC4 BNIP2 XPC PRICKLE2 BNIP3L METTL2A ZCCHC14 ZNF280B TM4SF1 NETO1 P2RX5 GON4L DCAF4 SCARF1 ARL6IP5 USP4 LRCH3 ERCC6L C8orf48 RSRC2 CLEC2B EMP1 POLR2B PTMS PPIL3 HEXIM1 DHX35 RNF19B GBP3 SNRNP27 ERICH6 KCNQ4 CORIN TICRR EHBP1 ELF1 EVC2 POLG FN1 ZFYVE9 BLMH MED21 TMEM150C PPID MVK RERG GPR83 MRPS33 ORC3 TMTC2 BRPF1 DHX34

Column: 7276161.f1.xlsx-Up_regulated_genes-Unnamed_27
Genes (1696): RBPMS2 KPNA5 LRRC8D EMP1 SNRPD3 TFE3 ZNF419 SPIRE1 NKX6-2 BCAS3 FAM156B COL14A1 ZNF431 RANGAP1 RIN2 SNRPC RIBC2 HMX1 MED6 ZNF688 RPTOR HIPK1 SDHB SHISA2 SH3BGRL DRG2 SLC25A16 PSMA7 SLC71A2 ERLN ZNF410 ARNT LMTK2 VTI1B PACSIN2 RPRD1B FZD3 CXCL3 GNPNAT1 SPARC IMPA1 HFE TROAP PXN WDR74 HRAS ZNF613 USP2 GPN2 RBM22 ACAP2 MYCBP2 LSM2 ZC3HC1 POLR1H KIRREL1 RIMBP2 ZWINT KIAA0586 FAM204A DAD1 SYT14 NUP153 MBIP PIK3CA CDC6 CHL1 MLKL LTBP3 TMEM230 KLHL21 GRHPR DPP4 ETAA1 STT3B C2CD4B CHCHD2 CLGN PIGX CBLN2 SH3GLB2 RXRB ZNHIT6 LSS MBTPS2 MAST2 NAA38 VPS37B RYR2 RIMOC1 ALKBH8 NHSL2 ST3GAL3 C2CD5 NOL7 LARP1B YPEL1 DOK6 ATP1B3 ZNF852 MRPS24 PILRB ACVR1C ZNF747 SHC3 ERC2 PLPP4 CCDC198 UBA52 INPP5J ZCCHC14 GPR12 CYSTM1 TMC7 ZDHHC5 GUF1 DMAC1 PHKA1 ERMAP B3GLCT TUBG1 AUNIP CORIN TBC1D19 RRP15 PGBD2 AARSD1 BTBD8 PSPC1 CFLAR A1CF FGF8 VAMP8 SLC25A4 CYC1 TSNAX PLAC8 TRAIP MTHFD1L CCNY STYK1 CTCF TCF19 F3 ABHD5 KCTD17 IQUB SMS CRBN GBP1 SLC25A30 FOXF1 CCNT2 RTF2 KRABD3 KCNJ5 ATP7A GRK5 ORC5 EXOC4 LRCH3 TGOLN2 INPP4B RUMY1 LZIC CASP10 EID1 SDAD1 DDX46 HSD17B7 UBN1 PUM1 APPL2 PCBP3 FHL2 HP1BP3 USP8 MED17 FAABTP MORC3 RASL10A NCAPH2 HSD17B6 FRG1 ATG14 LAMTOR5 RDX MRPS33 TMEM14B RPL11 POLB TP53I3 NAPA ISG15 PROSER1 DBNDD2 SFXN1 UQCC4 CCL2 SOX14 BSG CSTF1 SPATA13 H2AC25 RBM25 FAM163A COPG2 WARS1 RABGGTB INPP5B VPS18 MTHFD2L N4BP1 ITPRIP GPR83 ST6GALNAC2 ATF6 ZCCHC7 LAS1L PSEN1 NDFIP2 GBP3 DYNC2H1 HMGB1 MAK16 SMC1A TOMM6 PTCD3 PCM1 TP63 RNF138 MRPL42 ETHE1 TIMM8A TMTC2 ERICH6 POLE2 PRKCH RNF146 BMS1 NKX6-1 EPB41L2 ZC3H11A MTCP1 PIGH CABYR HILPDA ALKBH2 DCBLD1 DESI1 ZNF114 IL17RA SAP18 TTC9B SUMO1 ZXDB GNAI3 TPST2 GPRC5A UBAC1 TNFRSF10A OCIAD1 PPIE RPL19 HSPA6 CDKN3 ZMAT3 C1QBP TIMM44 WBP11 TMEM92 RREB1 CCDC32 CXCR4 TRIM34 ZNF696 MAEA C14orf93 DLGAP5 TAF12 RIOK3 EEF1G QSOX2 RPL35A INSIG1 NFKB1 RBM17 UNC50 SLC40A1 PDE7A USP54 FAM114A1 TUT4 PTX3 DHX34 EIF1B SMTNL2 ZBTB5 GON4L ZBTB38 NRG4 ATF7 TTC23 DLST GALNT5 INSR CLEC2B PSMB4 SC5D BICD2 MICAL3 CBR3 CCNB2 SGK3 KCNJ10 PELI2 TBC1D13 PLOD1 DR1 EXOC6 CHST11 SDF2L1 HDAC8 EIF3F CBFB SLC1A4 UTP20 ZNF25 STIL TMEM106C ALDOA DHX16 GATB ASXL1 ABCC9 IQGAP2 ZHX3 UBE2QL1 BCL10 KCNQ3 DRD2 ANXA6 COL8A1 CCDC117 LARP7 NDC80 SLC25A24 METTL2A CCDC107 ARID3B WDR76 SPECC1L TOMM7 MEGF6 ARHGAP26 GFM1 MRFAP1 LY75 TCIM NFE2L3 NPC2 EEF1E1 H2BC3 PHACTR3 ELL3 KIAA2013 POLM SLC41A2 TC2N DHFR2 RHOJ ATP5MC1 DCK CYFIP2 SLCO2B1 PTPRB YWHAB KIT GCHFR AGBL3 LAGE3 EGLN3 G3BP2 PDS5A PRDX3 SLC6A1 TMEM53 ADAT2 HTR6 MCCC1 ARHGAP6 PHACTR2 GNB1 PHKA2 SIRT4 CHRNB2 OGFRL1 ELL NCALD PXK CTNNBIP1 NGRN H4C3 PTHLH SLC25A42 RABIF RPLP0 DEUP1 DENND4B RNASEH2C RPS3 AIFM2 SRP14 RWDD2A KRR1 CDC42BPA RIC3 IGF2BP2 CISD3 GNE SKA1 TIMM23 EMC3 JAKMIP1 BTN3A3 ZRANB2 HELB ETV7 STK33 TMLHE CPSF2 HAPLN3 CTBP1 LRRC41 TM4SF1 NDUFB2 DSCAM C6orf62 TTC3 MUL1 FXR1 FXYD6 TRAPPC4 PALM2AKAP2 NEK2 KBTBD2 ERI1 WEE1 TIAM1 THAP12 NME2 TOR1AIP2 ZNF143 THOC7 FRMD6 TMEM150C SYT12 H2AC14 TRAPPC6B PLEKHH2 MBD2 SLC36A4 SIRAL2 TUBGCP5 ZNF16 CYB5B RPL7A DNM1L ATAD2 AGO3 KIF18B APEH GPHRA BRWD3 MBNL2 PFKL VPS13B CKAP5 CCDC15 WDR33 RERE EPB41L1 MINDY3 KMO ATF1 PTPRM SEL1L SCYL3 AIF1L GJA1 PIK3R1 SLC25A28 CPAP RNF175 ZNF443 CDKAL1 SLC7A6 CYP20A1 TM4SF20 LSM5 GRIPAP1 BSDC1 ARL6IP5 ZNF280B ABHD2 SNX30 IRAK2 ARK2C SLC35D4 ZNF26 TLR5 DNTTIP2 SEC13 H2AC19 UBE2J1 HAT1 OSGEPL1 C6orf89 FGD1 LRRC3 RGL2 MTCL1 RNF139 COQ7 FTO JMJD7-PLA2G4B TMEM130 EMD UGCG ANKDD1A BCAR3 VMA21 USP10 MPZL3 DCAF4 GRPEL2 VKORC1 SIRT7 TARS3 CLIP1 ARL2BP KDR STAT3 NIPSNAP1 COL13A1 GEMIN5 COPZ1 HAUS1 PEX7 CDK14 RCAN2 MMUT SACM1L ABHD16A LRRC75B ERG RGS20 CD8A CABCOCO1 GPX8 GDE1 INTS12 UTP6 COL5A2 SECTM1 TOP3B THOC5 UBL7 POLR3A TADA1 TXLNG PYROXD1 CARM1 AP1B1 HMGB3 SERPINB6 USP4 AMMECR1 RNF44 CBL DNAJB4 FBXO30 TGIF1 GABRE CASD1 PPM1M MPLKIP ZSCAN18 ADAM19 MALSU1 XIAP MECR FGD4 NAXD GNA11 FARS2 NFKBIZ PPA2 ERCC6L BEND3 NDST1 CCDC171 R3HCC1 BTF3L4 LRPPRC DVL2 TMSB4X MED11 COX8A MEGF9 CXCL8 ZNF607 SH2D3A SND1 SUV39H2 GRSF1 HYPK ANAPC10 CLCN5 ATP6V1C1 RANBP9 BCKDHB PIK3R4 RAD18 CCDC7 VASH2 CDK9 POU3F1 EIF2B3 KLHL20 TMEM183A STX17 H2AC18 SMIM7 PRRG4 CAV2 OLA1 SNRPE ZNF79 DERL2 KLHL2 GLB1L3 ACSM3 JUNB JHY WSB2 ZNF599 SLU7 SLC16A10 CWC22 CHAF1B PKD1 PLK1 LRP6 INTS10 ZNF624 NEK3 LYRM7 LRRIQ1 DAZAP1 DCLRE1C RAB11FIP4 CHRNA5 TMC4 RBMS1 ALDH7A1 HIBADH TOMM40L NOD1 RPN2 BNIP3L ANKRD36 THOP1 KRCC1 TRIM24 PIF1 NAA35 CAST GATC UTRN CFAP20 EIF4G3 KCNH2 VPS4A TAF7 CAND1 CAPNS1 ODF2 TSEN2 SLC6A17 EIF3H PNMA1 HOXB2 PRRC2A SH3BP4 GSC2 MBD4 MIX23 ZNF583 NAIF1 MBOAT2 WNT7A CDV3 LSM4 EHBP1 SYNDIG1 TMEM222 TIMM21 NOL10 GLRA3 PSMC1 CLDN16 NUP205 BRPF1 ZNF619 GUCY1A1 RICTOR MCM7 UQCC6 POLR3H CDAN1 UBE4A RXYLT1 CEP97 EAF1 HK1 ENOSF1 BFSP1 FAM32A CYP2U1 TTC39C SAMD9 MSANTD2 STIP1 ANKRD13A H2AZ1 ATF4 SYTL2 BMI1 CZIB MLNR MGA RET NOP9 ZNF485 ABCC2 ASIC2 POLR2D GLDN MRTFA DTYMK TMEFF2 ALG9 THSD7B SCD5 HEXIM1 ZNF569 TTC28 ZNF175 SRGN NRXN1 DTWD1 DCDC1 YWHAG RRM2 CASP3 SCD FMO4 NEU1 H4C11 VPS36 ZSCAN12 MTF2 BTBD2 MELK NDUFAF4 NDUFAF6 LPP TINF2 SARNP STAU2 PCDHA3 DNAH11 TMEM70 DTNBP1 SPOUT1 MYG1 R3HDM4 GNG4 GOPC ARMC1 TEF CPEB2 EXOC1 AFAP1 AMFR BLVRA SPATA4 ALX1 NOTUM TMCC1 EIF3L RPL23 CENPB TM4SF18 RALGAPB NOP2 RABL2A CITED1 ZNF326 SNF8 ADSL SMARCA2 YLPM1 SSU72 DACT2 ERBB2 NEIL3 MAP3K2 NELFB TDRD5 KANK1 TTC38 MTMR6 RUSF1 TRMO PDXK SLC31A1 SLC27A2 UIMC1 NVL HIVEP2 UBXN6 CETN3 ARHGAP11B EXO5 TTC23L ANAPC15 TMEM117 PLXNB2 UNC5C POLR2F TAMM41 WWP2 H4C9 SMAP1 DUSP1 COX7A2 ACSL1 GPR63 SUPT5H TPT1 ALKBH5 CCNJL H2BC13 EID2B CRLF3 METAP2 HOXD1 KLHL24 ABCA3 RPS27 FAM47E PJA2 PITRM1 ZBBX E2F2 PFDN1 SPATA2L SMAD4 RGS2 C12orf76 EPHB1 SLC61A1 PDE7B ZNF273 G6PD AMACR NUS1 PTH1R HBS1L KIRREL3 SLC5A3 GALK2 PPP1R8 EXOSC10 ZNF562 DTL CCDC125 DHX32 TMEM39A KCNA2 FBXO45 ZNF585A C1orf52 POGLUT3 RAP1GDS1 DNAJC10 KYAT3 NDUFS2 PCDHA2 MSTO1 CDKN2D IPO8 ZC3H13 TCAIM HOXA11 AJM1 NCK2 RFC5 NBR1 LARS2 PHLPP2 HACD3 SLC37A3 NEK4 KCTD1 ADGRA1 KNL1 PPP4C ELK4 H3C2 TTPAL TUBGCP4 PDCD5 TICAM1 SLC49A3 GPANK1 GCLC GOLGA8A ZCCHC12 IKZF1 ARHGAP5 KCNQ4 HIVEP3 EXOSC2 IGSF9B SLC35F2 TRNAU1AP SH2B1 TICRR GCSH RABL2B MAP3K7 MICOS13 AGTRAP DDA1 EHMT1 CD83 PIGK KLHDC1 DFFA POLG RGS3 WDR7 AHCY USP49 CARD6 TEAD1 PCDHGB1 ACKR3 DNAJB13 PPIL3 RAPH1 FMNL2 SLC25A46 PRICKLE2 FBXL5 TPK1 FMO5 SNRPD1 DNAJC8 GSPT2 HLTF CACNA2D3 ATF7IP PAIP2B DECR2 WDR43 LRIG2 OXR1 CDCA8 PCDHA11 ZNF589 IGFBP7 SNX8 AGO1 WDR46 CMTM8 PRELID3B NLGN4X ANAPC5 GLIPR1L1 GCNT2 HLA-A NFYC MPG SF3B4 SHC4 BCO1 GRIN3A GSKIP TEDC2 SP3 RPL10A MAP7D1 COPS4 GATAD2A RASGRF1 RAB10 RTN2 DXO MED24 ALDH1B1 STRIP2 KYNU TMEM8B FRK MAD1L1 COX7C PRODH ADRA2B PCNX4 CRHR2 P2RX5 MTPAP PON3 TRIM32 NEK9 FBLIM1 SGO1 SRGAP3 DBT ABCB10 CSTPP1 ATOH7 TMED10 PCIF1 PELI3 RNF20 POT1 GADD45A TSR2 VKORC1L1 CENPH SVIP PNN CFAP70 SLC6A6 LYPLA1 RARG FEM1A NAGA DHX8 RPS29 IFIH1 AKAP8L PER1 ACOT12 GNL3 UBE2M ZNF385B RBMS3 RNF2 COL7A1 POLR2K NAT1 PLEKHM2 PCK2 ATP5MC2 FIP1L1 KRT19 SOAT1 NET1 GYS1 GPR37 UFC1 WBP1L CASP4 PLSCR4 KIF2C HDAC1 TBL3 TMEM214 ZNF33A BSPRY ZNF862 NFATC2IP EIF2S3 ZNF280A HES1 ZNF546 HOMER3 THRAP3 BEAN1 CCNB1 KLHL8 LSM10 GAL3ST1 ATP2B4 CCT6A RAB18 ZNF74 IL6ST DMRTA1 TMEM245 BTBD6 NKRF FA2H CYB5R1 PNPT1 PATZ1 FAR1 NHS MAPRE2 MMAA MRPL54 KDM2A NIP7 PRRC2C PEX12 SLC17A5 UBE2T C11orf68 PNISR BDH1 MRPL22 PRSS23 OASL FAM193B P4HA3 RNF141 EID2 BMPR1B ABI3BP EPS8 OLFML2B FRRS1 COBL ATF3 INTS6L NOX4 DYNLL2 CDIP1 FSTL1 TCEAL3 C12orf42 DYNC2I1 APOOL PDCD4 RIOK2 APPL1 IER5 C12orf43 APBB2 LYST EZH2 TMEM14A CMTR1 MLLT1 STRIP1 ZNF841 HEATR3 SNRPG QDPR PBX3 WNT4 CLMP MSRA UBXN1 RPS6 CNOT6L PDE10A MIS12 MAPKAPK3 GPX4 RPP14 TET2 BACH2 DNAAF5 ZNF346 FGF5 PGM5 TFB1M ARIH1 RNF181 C1orf122 TDG WDR36 PCMT1 SPSB4 SH3KBP1 CREM RIPPLY2 HSP90AA1 CDK20 EIF3E CALD1 ADGRF4 LRTOMT DHX33 CDNF MDN1 PAFAH1B2 RMI2 MCM10 UCHL3 PLAGL1 FOXRED2 CEP85 PI4K2A SECISBP2L BLOC1S2 KCTD5 FLRT2 NETO1 CAAP1 CMBL METTL14 USP44 ACTR6 ATRX DUSP19 SPC24 NOTCH2 SHC1 ZNF408 ONECUT2 EFEMP2 SF3B5 RSPH9 RPF1 KBTBD6 PSAP SLC2A11 ZBTB20 ARHGAP11A TMEM184C TMEM254 LONP1 RSBN1 SMYD3 HNRNPA1L2 LIX1L MAP2K4 RIN1 MYL6B DENND5B MANEA EFNA2 BICC1 PCCA MTA3 ACP2 LACTB2 GINS2 USP12 GADL1 SDHC SEH1L PAPPA ALDH2 XRCC2 ARSL SLX9 DGKG RIMS2 ZNF525 ABT1 DPM3 IKBKE C7orf57 CPSF4 RYK CLCC1 HGD MRPL52 TBC1D14 HDAC4 ODAD3 MXD4 THAP5 SLC10A4 NPHP3 PRP4K SP100 SLFN13 STEAP1 FBXW2 C1D KCTD19 TCF3 RNF11 DDX41 NT5C3A FFAR4 PBLD LRFN3 RPRD1A SNRNP27 ADAMTS12 AGGF1 YTHDC1 CLEC11A ZNF233 DTNB NMRK1 DTWD2 RFC1 NDRG4 NBEA UHRF2 MMGT1 AHSA1 FAM185A MCHR2 KIAA1191 CCDC28B HDHD2 EFCAB13 GABPB1 GNAQ RASEF LIMK1 CIZ1 UBR1 RSPH4A NADSYN1 ZNF420 PIP4P2 RNF19B H2BC14 PYGL GNL2 COX16 COMMD9 BLMH CGB7 LUZP1 TMCO1 DNAJB1 ATP10D FUNDC1 BMERB1 RNF217 TP53BP1 QSOX1 NUDT12 MTO1 CPLX1 ZKSCAN5 NEK10 DPY19L4 ZNF791 EMC4 RNF123 RNF14 APOL2 DNAJC16 TOP2A DUT PABIR3 D2HGDH AVPR1B CCDC77 NDUFAF3 MTERF1 NAA25 PNPLA8 H3C6 NUDT13 GLIS3 STAU1 FCSK P2RY6 BEND7 ADHFE1 PDK1 FOXP1 SPTBN1 EDIL3 LCMT2 TERT BAG5 BNIP2 TMEM201 ZNF285 DDIT4L ALKBH7 NUDC SURF6 IFT46 ANKRD31 COLEC12 TOMM40 SCP2 GM2A PRR5 FBXO16 AP5S1 PARS2 GADD45GIP1 GALT MAGOH IWS1 RPIA ATG5 NFE2L2 PSMD4 REEP1 NSFL1C AHCYL1 CLASP1 NDUFS3 WRN KANSL3 RAPGEF1 TFIP11 USP38 PABIR1 MGAT5B DLX3 ZFYVE9 PAWR MBTPS1 ABL2 ZNF789 CKAP2 C8orf48 CSGALNACT1 IFNGR1 TM2D1 MLPH SYBU AGPS H1-10 TXN2 TTC4 PPP1CA CRKL TTC1 NRF1 MCC UACA CALCR CIB2 PPCDC POLR2B TMEM69 PBK AGFG2 RASL10B NIPAL3 INPP5F AP2A2 COX7B ANKRD39 FUBP1 MAGOHB B3GNT4 TMEM158 WDR44 CTTNBP2NL PSMG4 ISY1 CPNE1 MIS18A NCKAP1 CCZ1 YOD1 NFYB EPS15 RWDD2B CLASP2 UTP3 USF3 SNAPC4 NFKB2 CFAP95 RBM34 ARFGEF1 FHIP2A TCAF1 MCM5 DAG1 KDM4D SMU1 ZNF174 CENPF RFT1 OSR2 HAS2 DIXDC1 ARK2N UXT DYNC2I2 VEGFC DMAC2 IDH3B MFN1 COQ2 ICMT CASK ZBTB24 TDP1 PHF13 BUB1 KIF24 AGPAT5 EVC2 CNNM2 TBC1D2 LPAR1 COTL1 UBB EMP3 TGDS CLIC4 SENP1 GALNT1 LTBP4 ATP5F1B IDE DHX35 RBM26 CTSL POU4F1 IFIT1 AGRN SFMBT1 AXDND1 USP32 ADGRL3 MED21 TPX2 ADARB1 CWC25 PPRC1 SLC22A17 BEND5 BEST3 NUSAP1 TMEM156 NAA16 PPM1A DNAAF2 POLRMT C2CD2 HACD2 STK24 CENPI PADI2 CHCHD10 GRK1 DCLK1 VANGL1 RAB8A ATP13A2 PGLS CTNNA1 GPR176 ZNF572 SKA2 UBXN2B ACADM FILIP1L ZNF440 ANXA5 NIPSNAP2 ANKRD10 PCDHB5 UTS2B GCA NRM PCDHA5 CEP83 PTMS SLC26A6 CBX5 SMAD1 ERV3-1 AHCYL2 SYCP2L ENPP5 NKAP SPTLC2 PSTK ZNF354A STX12 TIPARP RPL22L1 UPP1 CDH24 TMEM185A ZBTB43 TMEM11 HERC3 AR STAT1 PAPLN UBR2 SCAF4 NEMP1 YTHDF2 PCED1B RP2 LYRM2 VAV3 MMP24 IFT74 SS18L2 IQGAP1 RERG RAB20 PPIA KBTBD11 CDKL5 C2orf42 TAF9B R3HDM1 FAM13A KCNA3 WDCP TUBB6 WDR73 HFM1 CHAMP1 EIF4EBP2 PPID RNASE11 TARBP1 ZNF714 MINPP1 TNPO2 WDR75 SORCS3 RSL24D1 GNS PSKH1 ZNF510 HNRNPA0 SLC8B1 MCTP1 ZNF724 MCCC2 ELF1 CABLES2 ATP6V0A1 GSTO1 RDM1 SFRP5 VASP MYSM1 MACF1 CUEDC2 RNASEH2A GOLM2 CLK1 COX20 UBE2V2 METTL3 INIP SLC7A11 RBMX COASY SCUBE1 DDX11 ASH2L KCTD8 MRPS21 CIT ARL14EP PRAF2 GNAL DUSP4 PLS3 ZXDA SLC35E2B GRIK4 TUBGCP3 NT5C2 DDAH1 ZFP64 PRRC1 APOC1 IQSEC1 LANCL1 FLCN PPP4R2 SLC35D2 WTIP STK32B GAREM1 ACTN1 EDN1 DDI2
